Source: Rummagene, which extracts columns of genes from supplementary tables. Genes are given as human symbols even where the study used another organism, and not in the table's order.

Genes (827): CRLF1 HES7 ARG2 CTNNAL1 RRM2 ERCC6L RCN3 NKX2-8 DHFR C3 CYP27B1 FZD8 FHL1 MAMSTR SYT17 UPK3B NIBAN1 PIF1 SPDL1 H2AX IDH1 LAPTM5 FLVCR1 SNX33 RNF19B FCHO1 GTF2IRD2B IPO4 DLX2 PDE2A SOX4 MCM10 AZIN2 TROAP KNDC1 DSCC1 UBE2S LAMB3 RUMY3 RRM1 TMEM256 FAM117A PSD4 CASP4 LIN9 IFNE HTRA1 HTR1D FCGBP C1QL4 UBE2C GATA2 MICALL1 BIRC7 BEST1 TMEM278 FAM174B IFI35 HMGN2 SP100 KRT19 CRABP2 COL1A1 BRICD5 PLK1 TRAF1 CDKN1A ARHGAP31 CREB5 APOL6 JAG2 SH3BP1 ANK1 GBP3 CDH3 KCTD15 ACAT2 ESPN PNRC1 PRRT2 OSCAR COL6A1 CCN1 SERPINE2 CTSD MRAP2 TUBA1A HSD17B12 NDC80 RASL11A SLC6A9 CXCL1 MEGF6 HMGCS1 IQCN IL31RA CYP2D6 NRG2 SEMA6B CFAP300 COL26A1 HASPIN NUF2 REEP2 MLXIPL EPAS1 GRPEL2 TUBA1B PTTG1 PGK1 STEAP1 MSMP TMEM51 SPTB ST6GAL1 PGM2L1 FANCD2 ZNF488 PEAR1 IDI1 RTTN PNPLA3 HLA-B MT1A KLF11 CYP1B1 TUBB4A NRP2 SLC4A8 NKD2 NUDT1 GRIN3B CLDN7 CENPI ATF3 FADS2 SH3PXD2A CDCP1 SLC41A2 CMTM3 IL32 OGT ITGA2 IRAK2 BMP6 ALDOC TP53INP1 ELF3 HMMR CST1 PDXP SPC24 CACNA1G RAB39B GRIN2D KIF23 SMIM29 MYBL1 CCNF GRHL3 CCNP MACF1 ATP9A MAN1A1 BEND6 YBX2 NPC1 PSORS1C1 NUSAP1 ID3 CCN5 RTBDN HTR7 FIGN ARHGEF2 SGO2 COL9A3 RND1 EPDR1 TNNI3 LTBP2 ECM1 CA9 SPSB1 RUMY4 DISP1 CDH1 TLCD3B RNASEH2A PRIM1 ZNF227 PTX3 GFPT2 SKA1 NEURL1B ENHO ADM2 BUB1 RIGI TPX2 CLIP4 HAUS7 CSPG4 CARD18 MTSS1 TMC7 QPCT KIF18A SKA3 GTF2IRD2 PADI3 TESMIN E2F8 CCL20 SFMBT2 PIMREG TMEM117 SPC25 EDN1 CLGN MYO1D CNIH2 MICA IL17RD ITPKB KREMEN2 TMEM44 MAPK8IP3 MND1 C5AR1 SLC20A1 ZNF85 MELK ARPC4-TTLL3 CORO1A JDP2 RINL ME1 DNAJB9 MPP2 WIPF1 SPTBN5 KIFC1 TMEM160 METTL26 PPP1R14A ASB4 CENPE CYP51A1 INSYN2B TRIP13 SOX21 STARD4 DEPDC7 MVD CDC25C FGFR3 SLC23A3 FBXO32 LAMP3 MREG CEACAM19 CEBPB SAPCD2 NEK2 AK4 ZNF697 KIF4A SLC17A5 OBSCN AKR1B1 CXCL8 CCNB2 NPIPB6 PTPN6 CD14 CHGB CLN8 CDCA3 UPK1A NOS3 PLEKHG4 FAM216A ARHGAP11A KIAA0319 PPP1R1C ADAM19 KIF20B SLC7A11 NCAPG2 CENPH CCDC34 ST6GALNAC4 ITGB3BP OCIAD2 ISG20 ABCA3 FOXM1 NES SREBF2 FADS1 IL27RA TLR6 VRK1 XNDC1N TAS1R3 HSD17B8 KRT15 MIS18A ITGB3 ARSI H3C12 TSC22D1 CENPW DUSP4 SPRY4 MYBL2 VGF NPIPB9 CEP55 ZDHHC14 FERMT1 RFC3 DOC2B ARHGAP8 MAPK8IP1 NSDHL CKAP2L EMP1 ZDHHC12 GINS1 SKP2 SAP30 RELB RUMY1 ENTPD8 NCAPG PCNX2 BMP1 CDC42BPG MCOLN2 OTOF PRDX1 TMEM171 MMP1 DOCK4 CEP57L1 ABCG2 NEK10 PRC1 ICA1 ABHD14A-ACY1 SERPINB8 IGF2 CD59 TUBB4B ZNF100 ESRP2 GNPDA1 MAFF RAB32 ATP8B3 CTSV DBI H4C3 KIF1A ADAMTS2 EFEMP1 MRAS DAP TXNRD1 DBP INCENP CCL5 POLQ NALF2 ZNF724 CDK1 GGH CHAC1 YTHDF3 LRP1 C1QTNF1 TMEM150A MASP2 KNL1 BCL2L1 MXRA8 CLCN6 TMEM217 GSE1 AXL SLC16A13 SAPCD1 PGD TM7SF2 SCD LSS TPPP OPTN FIBCD1 COL4A2 NCAPH CEND1 REXO5 CSTB SSBP3 N4BP3 LAMC2 S100A16 HEG1 BTBD19 NRG1 SMAD9 CIP2A SELENBP1 H4C8 KIAA1217 TSC22D3 NRARP LOXL1 ARHGEF39 SYNM TBC1D17 APOL3 ID1 SUSD5 AMOTL2 TENT5B ZMYND8 TMEM97 PHGDH HTR1B ELOVL6 HMGA2 KPNA2 MITF QRICH2 ATAD2 DHCR7 GLB1 CCNB1 BUB1B SPTSSB NT5E FILIP1L FDPS FASN NR4A2 CHPF RNF144A BIRC5 IFITM10 CIT HMOX1 TRIB1 ZDHHC11 F2RL2 FBLIM1 DPYSL2 ZNF467 SACK1D CLMB ARHGAP45 GCLM TMEM158 CLDN1 TNS4 P4HA3 ZC3H12A NIPAL2 GPRC5A RASEF SLC25A10 ID2 LRP8 SLC2A6 TTC9B STMN3 GALNT18 SECTM1 CDCA8 ADGRG2 CGN ACSS2 EDIL3 STARD8 DHCR24 DLGAP4 DLGAP5 CASTOR1 LONRF1 COL13A1 TBXA2R TPBG MAD2L1 PSRC1 MAP3K14 IGFBP6 SH2D3A CEP128 SH3TC1 TMEM255B TNFRSF25 AMPD3 G2E3 LIPA SUSD6 XBP1 KIF15 KIF20A GDF15 ACLY SPOCK1 TP53I11 ASPM PCYT2 GPX1 ANLN THBS1 ABHD4 SPDYE2B NEU1 PLA2G4C MXRA5 SIPA1 SULT2B1 NWD1 SLC51A HELZ FYN CD82 COQ3 OSGIN1 CCNA2 CDC20 MYPN IER2 NICOL1 COL6A2 POC1A NAV3 PLK4 PGAM1 LDLR BTG1 DEPDC1B CAPN2 IDUA INSIG1 MAFG EOMES ST6GALNAC6 FKBP5 C5orf34 RPS6KA2 GCNA ALG10 MGLL ESPL1 KNTC1 PRXL2A PLAC8 GALNT16 SMC2 PHKG1 PDS5B COX6B2 SAMD11 SLC22A31 PLAUR DKK1 GABRA3 GLIS3 ARHGAP19 HMGB2 DIAPH3 MSMO1 AP1M2 RFTN1 CENPA AUNIP AMIGO2 IL17REL DEPP1 WDR54 PLAU EME1 SLC16A11 APOL1 CLIC3 STC1 SESN2 SNAI3 WIPI1 SHCBP1 BNIP3 IFIH1 SLC25A37 CDKN2C CAMTA2 ASS1 DPF1 ANO9 POPDC3 GPI ELOVL7 SQSTM1 DDIT3 DNAJC10 TMEM132A PINX1 POLA2 CRISPLD2 DDIAS PRADC1 BMERB1 SMC4 NFKBIA TRIM73 C18orf54 NDRG1 CSKMT PCDH18 TGFBI FDFT1 TRIM6 C2CD4C STMN1 MOCOS ERAP2 TRIM74 IFIT3 MYH14 TRPV2 PIK3IP1 BEX2 BCHE TNFAIP3 NCAPD2 SPNS2 INHBB DUSP3 ARMH1 KCNN4 ERVV-2 FAM111A HSD17B7 TK1 TRIB3 NUPR1 TNXB RUVBL2 PODXL SLC9A1 CDH24 ICAM1 PHLDA2 OIP5 ATP1A3 PSAP NPPA ARHGAP9 LPIN1 ESCO2 SPAG5 STRA6 JADE1 MMP2 IDS CASZ1 ZDHHC20 LDHA DHRS3 LCN2 IL15RA NMI BORA IGFBP4 KCNF1 DNER ITGA10 TOM1L1 GCH1 SQLE THTPA MCOLN3 ANK2 DUSP8 ACSL4 KDM4D WNT5B TXNIP DUSP9 HMGCR LIPH NTNG2 ZWINT CDC42EP2 PRELID2 PPFIA4 RUMY2 HDAC5 ATAD3C ABCA1 TMEM107 HBEGF KIF18B ADAMTS7 SGO1 MKI67 SMAD6 GGPS1 DEPDC1 SC5D TTK ERG28 PIR ITIH4 ST7 PKMYT1 MAP1B SGIP1 FTL NPTXR PLEK2 HSPB8 CHCHD10 TM4SF19 EMC9 SMIM1 HSD17B14 CENPM NRGN CTHRC1 PLEKHG5 C1QTNF12 C21orf58 RGS17 CENPF SFN PAICS KIF11 SLC16A3 GRB10 KIF14 HDAC9 LACC1 ANP32E FUOM KRT80 SIX4 CSGALNACT2 CDCA5 SOX18 TLE6 HID1 IKBKE NCR3LG1 PBK KIF22 NEIL3 HDAC2 PTBP2 IL18 TOP2A ARHGEF16 RTN4R KRT8 ASF1B GPX4 ZNF74 SLFN5 PANX2 LURAP1L TCEA3 GADD45B SPRY2 HES6 AHRR E2F2 AURKA LBHD1 BMF PLEKHM1 KIF2C NDRG2 GINS4 BCAR3 CACNG6 MVK G6PD PDK3 MEX3B CXCL2 NRROS TIPE3 CAV1 PARPBP VSIR DUSP5 GTSE1 SLC1A4 NPC2 IGFL4 BDNF ATOH8 SORCS2 BPGM TMEM145 CDCA2 UNC13A PSAT1 LARP6 UBA7 C2orf92 INPP4B PRR11 LXN ABLIM3 TTYH1 MPZL1 FTH1 CDKN3 PCDHGB7 AURKB FHOD3
Column: mmc2.xlsx-T_vs_N_gene_DE_signi_addAnno-Gene_id
Caption: |log fold change (FC)| > 2. The 989 differentially expressed genes are listed in **Table S3**  Table S3. Differentially expressed genes (DEGs) by RNA-seq analysis (n = 989)

Genes (829): HID1 TMC7 PSORS1C1 IER2 MELK DNER SLFN5 CTHRC1 SC5D CHGB TBXA2R BEX2 RASEF SESN2 KIF22 P4HA3 PNPLA3 SAPCD2 ACAT2 DPF1 NRGN TP53I11 ZDHHC12 GABRA3 WDR54 DPYSL2 HEG1 SLC7A11 MICALL1 PCYT2 ARHGAP11A TTK IL32 ERCC6L ZNF697 NRG2 ABCG2 NCAPG NBL1 SH3BP1 TRIB1 HTRA1 SECTM1 ATAD3C ERAP2 ADAMTS2 ISG20 SLC23A3 MGLL PDK3 NEK2 RFC3 TRIM6 HDAC2 NOS3 GATA2 AK4 HMGCR CD14 TMEM145 KNTC1 FCGBP LSS COL1A1 PRELID2 RPS6KA2 OIP5 SPRY2 ANO9 ZNF74 OGT NAV3 FANCD2 G6PD SAP30 IDUA ICA1 HAUS7 LAMB3 KIF18B PSD4 FASN STMN3 NUSAP1 TMEM51 ACLY PTX3 FLVCR1 CENPH LONRF1 MT1A SFMBT2 TMEM256 RAB39B ABHD14A-ACY1 QRICH2 HTR1D HSD17B12 PIK3IP1 CEP55 TMEM217 CCDC34 BDNF CCN5 LIPH CYP27B1 CLCN6 HDAC5 SNAI3 COL13A1 KRT19 PLEK2 ARHGAP45 SFN ITPKB RNF144A INHBB APOL3 LARP6 DHCR24 SLC16A13 ABCA3 SMAD6 COX6B2 NUPR1 NPIPB9 NEIL3 SLC9A1 NEU1 CENPF GPX1 MYPN POLQ DAP MLXIPL SYT17 CCNP NRG1 PINX1 NR4A2 HSD17B14 ZC3H12A NPIPB6 SH3TC1 VRK1 ARHGAP8 NIPAL2 TMEM171 PGD CSTB IFITM10 CCNF RFTN1 F2RL2 PSAT1 CDCA3 DKK1 SULT2B1 PIMREG MMP1 BORA KIF4A ACSL4 ITIH4 ZNF488 ARHGEF2 ATP8B3 NICOL1 POLA2 TOP2A BIRC5 SHCBP1 BMF GLB1 PRR11 CYP51A1 CASP4 TNXB ABHD4 ZNF724 CLDN7 SLC51A AMIGO2 KNDC1 MRAS UBA7 PDXP CCL20 RUVBL2 SPC25 AHRR IL17REL TAS1R3 ZWINT ESCO2 C3 PCDH18 PLAC8 SLC4A8 PHLDA2 KIF18A TXNRD1 CAPN2 PARPBP MAPK8IP3 PLK4 DSCC1 DEPDC1B E2F8 EFEMP1 CKAP2L SH3PXD2A PRDX1 DBI ARHGAP11B CASTOR1 ATP9A METTL26 MYBL2 TTC9B IL17RD AUNIP TUBB4B BUB1B FUOM TLE6 CMTM3 PNRC1 LDHA ASF1B ATOH8 CIP2A MASP2 ENTPD8 KIF20A STARD8 H4C8 CXCL2 PHGDH MAFF CACNA1G TROAP HSPB8 ADAM19 CSPG4 TUBA1B SUSD5 HSD17B8 POPDC3 SORCS2 HASPIN IL18 RTBDN GRIN3B C21orf58 SPTB CLIP4 MVD GRPEL2 TSC22D3 NCAPG2 TPPP HMGN2 GPX4 DUSP8 SMIM29 PIR ASS1 ELOVL7 RIGI BNIP3 NWD1 SQSTM1 KPNA2 IRAK2 INSYN2B TMEM97 STMN1 KRT80 C18orf54 SPDL1 AKR1B1 BEND6 ZDHHC20 SKA3 CDK1 TMEM160 WNT5B BTBD19 NRP2 KIF15 CDCA2 COL26A1 COL6A2 VSIR MCOLN3 GBP3 TESMIN TNNI3 PHKG1 RUMY2 NRROS DUSP5 CENPW KIF20B TMEM107 SLC22A31 SMC2 HES7 CTNNAL1 TK1 UBE2C FAM216A RAB32 ADAMTS7 ABCA1 PSRC1 CEP57L1 GLIS3 LOXL1 TGFBI GCLM H4C3 PLA2G4C SLC25A10 ASPM IGFBP6 RGS17 SMIM1 RRM1 FCHO1 DHFR G2E3 MND1 SERPINB8 COL4A2 H2AX EPDR1 ZNF100 CTSD SAPCD1 TBC1D17 CENPA C2orf92 SIPA1 AMOTL2 SERPINE2 ST6GALNAC6 AURKB UNC13A DLGAP5 OCIAD2 PEAR1 PTBP2 TMEM158 TPBG MACF1 NPC2 PRXL2A FZD8 PRRT2 SLC16A11 IDS SCD DDIAS SLC25A37 E2F2 FAM117A SKP2 LBHD1 FTL MXRA5 DUSP3 DEPDC7 BMP6 FYN CSGALNACT2 PRADC1 HES6 TP53INP1 CCL5 CIT TOM1L1 CDCP1 CEBPB REXO5 KIF2C ANK2 BMERB1 GCNA SLC6A9 ARHGAP9 TM4SF19 IKBKE LIPA SOX4 SLC20A1 NSDHL SLC1A4 ARPC4-TTLL3 COL6A1 GGPS1 DUSP9 KIF1A THBS1 HELZ OBSCN IGFBP4 TPX2 DUSP4 ELOVL6 KCTD15 GDF15 NRARP CDC20 MEX3B NUDT1 ERG28 YBX2 TRIM74 SPTBN5 HBEGF ITGB3 AMPD3 SOX18 MAP3K14 SREBF2 SPTSSB S100A16 DNAJC10 IL31RA CCNA2 ID2 GINS4 SOX21 BCAR3 CDKN1A KIAA1217 ZDHHC11 MAMSTR SPAG5 MICA PBK KDM4D PDS5B TXNIP GTF2IRD2 HLA-B LAPTM5 NMI C1QTNF12 CRISPLD2 RUMY4 RCN3 AP1M2 FTH1 NEK10 PADI3 CORO1A CSKMT BPGM LACC1 JAG2 MPZL1 FDPS ADM2 ELF3 CLMB FERMT1 SUSD6 MAN1A1 GPI SP100 TCEA3 PTPN6 INPP4B PLK1 LAMC2 LRP1 CCNB2 CREB5 FADS2 CASZ1 IFIH1 TRIB3 GALNT16 SACK1D LXN GFPT2 IFNE C2CD4C DLX2 INSIG1 LPIN1 CDKN2C UBE2S SPNS2 FOXM1 NPPA DOC2B GINS1 TNFAIP3 NT5E ARSI SLC2A6 ATF3 CST1 STARD4 PGAM1 PLAUR NPTXR CCNB1 ACSS2 NES KIF23 SQLE MAD2L1 GPRC5A FIBCD1 BIRC7 SEMA6B DOCK4 ENHO IPO4 CACNG6 SGO2 EPAS1 ZMYND8 HTR1B CDCA8 SLC17A5 LIN9 PLAU PRC1 HDAC9 PKMYT1 KREMEN2 RTN4R NDRG1 PLEKHG4 ANLN ZNF467 GTF2IRD2B HMGA2 CAV1 ST6GALNAC4 POC1A MKI67 CENPM C1QTNF1 CLIC3 AXL FGFR3 TLR6 ST7 ITGB3BP STC1 HMMR NDC80 SSBP3 CARD18 MYO1D CENPI ARHGEF16 SPC24 GADD45B MCOLN2 UPK1A SELENBP1 BUB1 INCENP ATAD2 BRICD5 ZNF227 MTSS1 HMOX1 RASL11A TMEM278 APOL6 SH2D3A ANK1 GRIN2D TMEM255B IDI1 PLEKHG5 REEP2 MREG MXRA8 RELB CDH1 HSD17B7 ASB4 CFAP300 FBXO32 CLGN GNPDA1 PIF1 MITF LDLR NCAPD2 NUF2 NKX2-8 CXCL1 TRIP13 NALF2 H3C12 GCH1 GALNT18 CDCA5 MAPK8IP1 NIBAN1 CD59 ZNF85 ICAM1 NPC1 SYNM CD82 IQCN FAM111A IFIT3 SIX4 BCHE HMGCS1 IL27RA COQ3 DIAPH3 SLC16A3 EME1 MSMO1 ATP1A3 TM7SF2 PGK1 BTG1 CRLF1 N4BP3 C5AR1 FDFT1 NFKBIA OSGIN1 YTHDF3 CNIH2 THTPA EOMES SPDYE2B TMEM132A CHAC1 CHPF XBP1 ECM1 KIAA0319 UPK3B OPTN CGN RND1 DNAJB9 AURKA FAM174B MVK KNL1 GRB10 CA9 COL9A3 KRT15 KIFC1 FBLIM1 LTBP2 TNFRSF25 CENPE CDC42BPG RUMY3 PTTG1 FKBP5 LCN2 PGM2L1 MRAP2 LAMP3 NCR3LG1 FHOD3 CHCHD10 SPRY4 ARHGAP19 ID3 ITGA10 EDIL3 HMGB2 ESPL1 DBP MAP1B PCNX2 ID1 CLN8 CDC42EP2 MOCOS TMEM44 TMEM150A BMP1 NEURL1B LURAP1L MYH14 TTYH1 TMEM117 DHRS3 LRP8 ERVV-2 KIF11 RUMY1 SGIP1 SLC41A2 CYP1B1 SPOCK1 JADE1 CXCL8 BEST1 ANP32E DHCR7 SMAD9 FILIP1L KLF11 PDE2A SNX33 KCNF1 CDC25C RINL PANX2 GGH QPCT FHL1 SPSB1 SAMD11 TRIM73 MAFG IGF2 ARHGEF39 RNASEH2A SMC4 NDRG2 MEGF6 TUBA1A PAICS TNS4 RTTN ZDHHC14 TSC22D1 TRAF1 ME1 ARG2 DEPP1 STRA6 CYP2D6 MPP2 PPP1R14A CAMTA2 BCL2L1 ESRP2 DDIT3 AZIN2 CEP128 TRPV2 CRABP2 ITGA2 PLEKHM1 VGF ARHGAP31 PRIM1 ALG10 PPFIA4 CDH3 DEPDC1 WIPI1 WIPF1 MSMP ADGRG2 MCM10 HTR7 IDH1 MIS18A JDP2 EDN1 C5orf34 FIGN CDH24 DLGAP4 PODXL TENT5B TLCD3B NTNG2 CCN1 ESPN IGFL4 CTSV C1QL4 MMP2 OTOF ALDOC APOL1 KRT8 PPP1R1C OSCAR IL15RA ARMH1 SGO1 GRHL3 CDKN3 NKD2 DISP1 CEND1 KIF14 KCNN4 TIPE3 EMP1 RNF19B STEAP1 PSAP CEACAM19 SOD2 GSE1 NCAPH GTSE1 EMC9 CLDN1 PCDHGB7 FADS1 IFI35 ST6GAL1 ABLIM3 SKA1 RRM2 MYBL1 TUBB4A
Column: mmc2.xlsx-T_vs_N_gene_DE_signi_addAnno-GeneName
Caption: |log fold change (FC)| > 2. The 989 differentially expressed genes are listed in **Table S3**  Table S3. Differentially expressed genes (DEGs) by RNA-seq analysis (n = 989)

Genes (1563): LCOR CHD5 IFNAR2 DLK1 WDR37 HOXD11 USP2 GPR63 SLC36A1 SEPTIN7 IFFO2 MBNL1 PPP1R14C STOML1 CYYR1 DCP2 NAV3 MAP3K5 CAMK2N2 LMBR1 OSTM1 MAGI3 PI4K2B OVOL1 STX2 TECPR1 ZFP36L1 WDPCP P4HA2 AKIRIN1 LARP4 VSTM4 SLC9A8 ITGA4 GLUD2 MAN1B1 CUL2 SNX16 ZFP36L2 CAMK4 LIMCH1 RAB7A ASCC1 ADAMTS14 RAD9B PLEKHM3 NRG2 NR5A2 USP47 FRMPD4 HIPK1 P4HA1 NUFIP2 CELF2 TSC22D2 YES1 METAP2 FNDC3A DCP1A ANKRD52 RTKN2 TMEM229A MSANTD3-TMEFF1 EML4 PSMD9 AP2A1 DNAJC13 VAPA PARP8 BAZ2B GCNT2 CRACD ZBED4 CHKA TENT5A NECTIN3 PDS5B TAF4B SSH1 LRRC58 ST8SIA4 TNIK KCNJ3 CCDC6 NRP1 RNF157 EPG5 FBXO34 GXYLT1 HIC2 LPGAT1 SKIL TCF21 SLC5A3 USP48 CTHRC1 PLPPR4 SEC23A ONECUT3 ACSBG1 CPEB2 UNC5D PAG1 PACRGL LY75-CD302 STK17B FAM168B NAALADL2 ALG9 GDF2 DEXI AZIN1 PSME3 SLC5A11 USP49 PPIL3 GARRE1 TASOR2 DIP2C GAS2 KLF13 FHIP2A RAPGEF2 ONECUT2 PDCL THAP12 DCUN1D1 MARCKS SLC7A6 CTDSPL2 CCDC160 COL13A1 SCYL3 TMEFF1 PEAK1 TRO ZNF382 RCBTB1 RAB32 INTS2 GAREM1 CDH13 TMEM168 ZCCHC14 SEC24A CAPN5 DLGAP2 PAWR SNAPC3 KLF8 KLHL28 CCDC43 TRIM23 PARP16 MTF2 TNFRSF8 TMED2 HMGB3 RIMS1 JADE3 PTPN13 EDEM3 VAT1 RAPGEF4 SAMD4A NFYB SEMA3A JOSD1 BRAP SUSD6 OXTR TMEM181 DHX40 CSNK1G1 EPHB2 ANKHD1 GLCCI1 MAP3K19 PPP6C TRDN FBXO32 CLDN19 BMPR2 CELF3 RFFL GLI2 AVL9 ME1 SIAH2 LYST GPR161 B3GALT5 KMT2A CALD1 WASHC4 BEND4 SRSF7 PDAP1 PAFAH1B2 GDNF GATA6 EPC1 PITX1 ATRN RFX2 PRICKLE1 HDAC9 PPP1R12A MIGA2 AP1B1 IER2 KCTD3 AIDA PITPNC1 IFT70A HYCC2 MYSM1 HNRNPA2B1 RAB15 TNIP1 KIF16B CCNJL ERG UBN1 SBF1 SNX30 SCAF4 ACTR3C RNF122 SETD5 BSN NAPG PXK PPTC7 TRIM33 MAP2K6 MARCHF3 TRPM7 ELAVL2 ZBTB39 IER5 HOOK3 REEP3 TRAPPC14 NEDD4L ADGRA2 DACH2 ING5 TENM1 GPR75-ASB3 PCGF5 MFSD11 INSIG2 ZCCHC24 GATM NAP1L1 ABHD6 NCALD NCOA3 IL1RAPL2 KXD1 KCTD5 RNF44 GOLGA6L10 MARCHF6 KCNJ6 RBFOX1 EFR3A CEP350 ARL15 CLEC14A KIF3A BBX BEND3 RTN4R XPO1 GTF2H1 SATB2 SOX13 CARF NLGN1 INPP4A ANKRD17 ARL4A WIPF3 NSD1 ABCD2 CEP44 IPMK PITPNM3 GRHL2 SSBP2 EPB41 DRD1 EED WASL NFYA GPR180 GOLGA6D NFIB PAK4 INHBA RASA2 AKAP10 PTPA NOL4L MFSD6 SNX18 MNT COMT ZCCHC4 MINAR1 RGL1 CERS6 SLC16A14 MEF2D BCL2L11 GNAO1 RARB TRIM71 MZT1 RIOK3 SON SPHKAP TMTC3 MYBL2 SNX6 CACHD1 SLC29A3 FTO TAB3 RAP1B KCNN3 MFAP3L PRPF40A FXR1 ZSWIM5 RAB10 GAN PTCHD1 SNX8 CHRM3 ZFAND5 POLR3G DBF4 PGGT1B TEAD1 PAPOLB NRBP1 PIN4 NECAB1 SRGAP3 E2F3 MYO5A LMBR1L ARHGAP26 PHF13 REV1 SEC14L2 CAPZA1 TMCC1 CAMK2N1 RNF7 EOGT DOC2A BLTP3A SPAST SLC6A6 ABL1 ARF4 SAP30 ZNF831 RNMT MCTS1 ZNF507 RTCB CRLF3 CHD7 TNRC6A UBE2J1 RASGRF2 SLF2 PCDH20 CELF1 ARFGEF3 SV2C RASSF4 VASH1 JAG2 CCNY GIGYF1 YY1 STK4 DAG1 GREB1L FAM217B ZNF608 CERT1 HIPK2 PHTF2 BTBD10 ARHGEF3 POP1 ADAM11 ELK3 ZDHHC20 GRAMD2A GRM5 KLHL24 PGM2L1 TET3 SETD9 FAM81A MRTFB COPS7B SLC30A10 BCL6 AP3M1 HNRNPUL2 VAV2 YTHDF3 WDR1 MAPK8 TIMP2 RAB4B CEP76 VCF1 CNGB3 ADAM9 NSG1 GBP2 BACH1 DLGAP1 TMEM121 ALPK3 MOSMO ZNF148 DCAF5 SEPHS1 ZNRF1 ARMH3 CHD1 GADD45GIP1 RFX7 DLD AHNAK MIB1 NFATC2 EEF2K BNC1 NRBF2 TCF7 LYSMD3 VIP PROSER1 REEP1 NADK MMP19 PEX26 HERC3 ITGA2 TASP1 AP4E1 PRKAA2 RANBP9 GNPDA1 TMEM252 NHS UBE2D2 WIPF1 GALNT7 MBD6 CCNT2 VOPP1 FAF2 MIMS2 ADAMTS5 DGKE CARNMT1 VCAN CARS1 PPARGC1A AMOT QTMAN USP15 GNAQ PEX5L BMP7 FOSL2 GATA5 BIRC6 FBXO28 RAB27B STXBP1 VKORC1L1 ARAP2 SETD7 SALL4 NAGPA ZSWIM6 ELMOD2 PIP4K2A TRAF3IP2 MDM4 ANKS4B CHIC1 MINPP1 HNRNPC ZDHHC17 TNPO1 PGCKA1 GPT2 MAGI2 MFHAS1 NCS1 TTLL7 COTL1 ZBTB34 KIF3C BECN1 DRAXIN DSTYK SLC30A4 MOV10 MARCHF8 G3BP2 CFDP1 NUCKS1 YTHDC1 UBE2R2 FAM199X PPIP5K2 PHETA1 ATRNL1 HOXA11 FAM110B GCH1 CNTN4 SLC38A1 DLGAP4 THBS2 SEC61A2 RAD23B RARG TENT5C CABLES2 SLC38A7 IL2RA MBNL3 NACC2 RAB23 ITSN1 MIA3 PPIL4 ANO4 SOX9 DLG5 CADPS ABCB7 SAMD8 CYRIA KLF11 SEC22A TSPYL4 BCL11B SLC12A6 EML1 WDFY3 PBRM1 TMEM245 WBP1L KRAS GOLGA4 SACK1F HCN1 TBPL1 OTUD6B SDAD1 TBL1XR1 AVEN STAU1 ATP2B2 DESI2 CSNK2A1 ROR1 SLC35B4 PRCD HSPA5 MCF2L FUBP1 STK39 MAP3K7 SNX29 E2F7 ENAH GRIN2A VPS13C LIN28A PGP ARID5B PHIP LATS2 RPRD1A SUCLG2 RORA VWDE BAZ1A NR6A1 WDR44 KSR1 SPCS3 ARL4C PABPC1L2B PAX9 ST8SIA1 CADM1 ABCC9 SEL1L3 ITPK1 RFTN2 TTPA SIM1 SSR3 SLC30A5 TRMT5 FAM91A1 CBX8 CNKSR2 RPS6KA5 SLC4A7 TACC1 PITPNM2 TEX2 ARID4B SEPTIN8 CEP170B SDK2 LEPR MTF1 BRWD1 ZCCHC2 LRRC8C RCOR1 DGKI HOXA1 PPP1R2 PLCG1 CAMKK2 CHMP2B MTA1 NECAP1 LONRF3 CYLD FLVCR1 TENT2 SNX2 RAB4A GRHL1 POU4F2 STK35 BRD1 RNF217 HTRA3 KIAA1549 RASL12 TET1 KLF10 YWHAG TNRC6C FRZB FRMD4A ASCC3 DDIT4 IRX4 SH3KBP1 ADAM10 PAQR5 ELOVL6 FAM43A DDI2 LGI1 FOXG1 ARID3A SLC35A3 OMG FAM13C CPOX PTPN4 PCLAF APBA1 MAP3K12 RFX3 LHX1 EBF3 FZD3 NEDD4 NHLH2 IKZF2 CAND1 FRK FBXL17 FNDC3B LHX5 MARK1 C8orf44-SGK3 SHOC2 TMEM135 ATAD2B TFDP1 YPEL2 UBE2D3 SLC35F4 SMIM14 SH3PXD2A SH2B3 TOX GLCE CPNE8 SCAMP1 GABRB1 SLC71A1 ATP8B1 GPR157 USP44 SSX2IP PPP1R9A HOXA9 GMEB1 GOLGA6B ACVR1 AFAP1L2 TTBK1 RPS6KA2 AP3S1 ZBTB18 NPTXR PON2 PRR14L JAM2 SHROOM1 SBK1 IGF1R VPS33A PHF6 PALM2AKAP2 HEPHL1 GPR108 BEAN1 ATAD5 RECK PAX3 TPRG1 DORIP1 IGF2R CHST1 MSI2 SEMA6D PROM1 GOLGA6A SCN2A ARL6IP6 NEUROD6 CD2AP YBX1 PER2 UST INO80D TVP23B TTC28 WWP1 PNN PLXNC1 TRAF3 NEURL1B NFIA DIPK2A BDNF SMAP1 SEC23IP JAKMIP3 NF1 GSKIP TSPAN2 CORO2A DLL4 PLXNA1 CDCA7 PIGA MEIS2 ELAVL4 NR3C2 BCOR CLCF1 CECR2 DGKH SLC25A36 TRIP12 KDM5B CNOT6 TRIM27 TBC1D2B NREP RWDD4 WDR7 BCLAF1 CPEB3 SOS1 ADRA2B TTC39A IDE ACTR1A ELL LIN28B PCDH17 FOXD1 PKHD1 PCDH10 FKBP3 HPS4 ACTN1 TOGARAM1 LPAR3 SMARCD2 P2RY2 MBNL2 DENND5B YPEL5 PRDM1 CTTNBP2NL NDEL1 BNC2 CYSLTR1 FOXA1 ZBTB11 USP22 PPARGC1B S100PBP SOCS6 SAP30BP UNKL MED12L NID1 BCL9 RNF220 UBE2K LIN7C BDP1 SNTB2 ZNF197 FYCO1 CSGALNACT1 CTPS1 ZPBP2 UBXN2A IDH1 HDIP1 HECW1 XPR1 HDAC5 ANKRA2 KHNYN PYGO1 GLUD1 POLR3E SERPINF2 AGO2 LARP1 ZIC2 RAB11A FSTL4 EPB41L5 ATF1 PIRT PAAF1 TNRC6B MICAL1 FBXL20 CCDC97 KPNA3 SNX1 JUNB CLOCK FAM13A GPRIN3 ARL10 SLC35F3 FAM124A VPS26B SATB1 FUCA1 ACAP2 FBXL14 SH3RF1 DGKZ ELL2 EVX2 GFPT2 TDG ZNF644 MLXIP RASAL2 ASXL3 CDH20 TBC1D15 CCPG1 SCN1A PKNOX2 PPP3R1 PANK3 HYCC1 VAT1L NALF1 GALNT2 TCIM PCGF3 ATP8A1 CHST2 HOXB8 EVI5 PLCXD3 FUT4 PIP4K2B CCSER1 PSD3 NTNG1 SACS CLRN1 WNK3 C21orf91 MAFG ARID1A C3orf18 ATP8B2 CHD9 SOX4 RASGRP3 ITGA9 EFNA3 CYB561 STT3B EDNRA DNMT3A SLC9A4 SPEN FRMPD1 PGM1 STX16 TUSC3 NRIP1 KLF9 KDM3A PPP3CA CBX3 CCDC117 GALNT3 PABPC1L2A NHSL3 PPM1E PLPP6 SOCS3 SLC35D3 UGT8 NCAM1 MAP3K1 OTUD4 YOD1 GLDC SIK3 FBXO45 PRDM5 RAP2B EPDR1 GRM3 RCAN1 TRAM2 YAF2 EPB41L4B RUMY2 MEX3D LOX MIER3 TMEM106B FGD6 ITGB3 BRWD3 DENND11 STXBP5 TXNDC5 DENND2C ADAMTS9 CCDC148 MTDH KMT2C EIF5A2 PELI1 SERPINE1 LRRC17 SLC35F1 SCN9A BNIP3L HERC2 G6PC3 SLC6A3 NRK ZBTB41 CNTN2 SLC7A11 POLE3 MECP2 ACTC1 CAT CYP24A1 ERRFI1 SIX1 CCNE2 RGS17 CLCN3 UBE2I SORCS3 SYPL1 RUNX1 TRIM9 NKAIN2 OVOL2 ZBTB6 FRS2 CBLB ELAVL3 KCTD7 KLF14 RHOB CDC37L1 ABL2 DCUN1D3 SMAD1 SLC25A34 CILK1 SRSF10 SPTLC2 OXR1 DPYSL2 TMEM86A ZNF770 STC1 CRMP1 ERLIN1 ZBTB20 RNF169 C10orf105 SLC6A9 MARK3 NUDT5 NRXN3 JDP2 GUF1 SMAD2 DNAJC25-GNG10 GRIA2 MXRA5 TEPSIN QKI RPRD2 PITPNB ADAM12 PDE5A R3HDM1 PLAGL2 PRLR LRRC8D USP37 TRPM3 IRF2BP2 FYN TNXB HSPA4L RNF115 GPR26 CDC42BPA JPH4 MAL PHETA2 MARCHF4 CRACDL GALR1 LRFN2 HLF ASB3 TWF1 KREMEN1 GPR150 NR3C1 ADAMTS3 NLK RASA1 RABGAP1L GALNT1 ENOX2 RRAD YWHAZ NT5DC3 MBOAT1 TPM4 AMOTL2 CCDC71L ESCO1 CA10 ZRANB3 ZNF827 ZBTB10 SNX27 LHFPL2 CRKL STX17 SGCB MAF SLC6A15 STX7 LRCH2 PLS1 PCDH19 SNX10 SNX33 EVI5L MIER2 PDP2 PTPN21 CADM2 LHX8 SP4 ORC2 GNA13 GDA NOVA1 STK38L RASGEF1A SEPTIN3 DPY19L1 PPID MKRN3 RUBCNL DIP2B PLEKHO2 DOLPP1 COL25A1 ZEB2 KPNA6 WDR82 TADA2B NSUN3 CSNK1A1 PTP4A1 SOX12 PTBP3 MTTP ELFN2 ADRB1 RSF1 PUM2 PRRG1 IRS2 RASEF AP5M1 KLHL20 TMEM170B ZFHX3 CCDC120 ZDHHC21 ZNF521 C9orf72 ESRRG TIA1 SLC35A5 CALCR BRD10 DIO2 CMTM4 EXTL2 ZBTB40 FZD2 SAMTOR CHFR TIMP3 MAT2A DNAJC25 NAV1 SLC39A11 CPEB4 RASD1 CCNK SEC62 ELOVL5 KIF21B KCNJ12 SLC30A2 MATR3 RAB8A STAG2 CREB1 NEGR1 PIGX MSANTD4 UBE2F SLC41A2 EPC2 ZBTB7A ARHGEF6 LONRF1 FOXP4 HHIPL1 ELMO1 MMP16 EBF2 NKX2-2 LCLAT1 TMEM87A UBE2O RAP2C NUAK1 LSM14B TENM3 ESPN PDE3A AMER1 NFATC3 ZNF704 TAOK1 SYNGR3 SGMS2 CCDC178 EAF1 SDC2 GRK5 ZNF746 SCN3A CDK12 RIMBP2 PIAS1 NUS1 ITGA6 ABI3BP KCTD20 TRIM13 TENT4B GRB10 FRMD6 FST BZW1 STYX ZNF652 CEACAM1 RAB3D URM1 A1CF GMEB2 TFCP2L1 KATNBL1 ALKBH1 NR2F2 PPP3CB PSMD7 TMEM154 ADGRA3 UNC5C KMT2D AFF4 CAMK2D PLA2G12A GID4 MAML1 CPSF6 TULP4 AGO1 CACNA1C NT5E GNG10 TNKS ERC2 VAV3 EPN2 EYA2 SPATS2L SEC22C CD226 SUV39H2 CHL1 TRERF1 TLL2 DAB1 LARGE1 HCFC2 UBE2G1 RBM15B FGF20 B3GNT5 TMEM220 RBM12 ERMAP SH3GLB1 TBL1X DAGLA SFMBT1 JAKMIP2 B4GALT6 CLN8 ATP2B1 ARIH1 B3GAT1 RLIM CBFB MAN1A2 FOXO3 PRUNE2 MBTPS2 ATOSA MICOS10 RFX6 PTGFRN DDAH1 G3BP1 WDR26 CSAD IGSF3 NR4A2 WNT7B DOCK7 TLCD4 UBAC1 RHEBL1 LDLR GZF1 TBC1D10B BEND7 SIDT2 ILDR2 DACT1 TPRG1L DDX46 PTPDC1 UBE3C ZNF264 RAB22A PHACTR2 SETD3 KCTD8 GMNC DCBLD1 FAP ZFYVE26 NRG3 PPFIA2 NEFM FAM216A GOT2 NEUROD1 ZNF280B HNRNPA3 LHX9 RALGDS MIDEAS TMOD2 PTPRK B4GALT5 CEP41 ADRA2A FIGN GOLGA8B RUMY4 MAP3K2 ZNF711 GOLGA6C RAVER2 RAB38 CEP85L KCNA4 ZDHHC14 AGO4 PSEN2 UBN2 STIMATE BCL2 PDSS1 SLC38A2 ARK2C ARID4A GNAI2 JAK1 HIVEP1 CFL2 STOX2 BTBD7 KCNJ15 GOLGA6L4 MAB21L1 PLXNA2 MID2 LRRC40 MIS18BP1 ADO TRIO ADGRL3 GPCPD1 DPY19L3 PRRT2 MAP3K21 CALB2 GIGYF2 DCTN4 PIGV DTNA TP53INP1 CEP170 SFXN1 H6PD SMARCA5 HOXA2 SNAPIN IRS1 IP6K3 SOBP TRPS1 GJA1 LRMDA TIMM22 AMOTL1 HELZ PDGFRB FAM133A MMD SIX4 POLR1D TNPO3 COL9A3 ATXN1 ATP2A2 PIK3CD TMEM41A LYN VIM PFN2 PPP1R18 NAA25 USP45 FANCF DMD MAP4K4 ZFC3H1 EDC3 ADAM22 N4BP2 KCTD16 CALU GOLGA1 PIK3R2 CBX2 SEMA6B SSBP3 ADAM19 SPINDOC KIAA0408 ZMYND8 MEX3B SOCS1 TMEM121B UCP3 DHX36 FAM131B WDR70 TSPAN33 WDR47 CD302 PDE7A RASGEF1B DNAH17 EDNRB DRC9 SURF4 LIFR FOXN2 PRKAR1A IFNLR1 PRRX1 NIPAL1 SLC7A10 RNF34 SGK3 ATL2 PDCD10 UBE2V2 TUBGCP3 IRF4 SUPT3H NFAT5 SLC22A23 SCN8A STAC ATG5 ZNF200 GABRA5 RUNX2 ITGA8 CELSR3 BAHD1 AGO3 ABRAXAS2 ADRA1D HACE1 RAPH1 RALGPS1 MTCL3 PICALM MAST3 RAI14 LMLN RANBP10 JARID2 FNIP2 NOTCH1 POGLUT1 EEA1 TSC1 AQR CDC7 STRIP1 LPP PDE4D DNAJC15 CLCC1 DCX SENP5 HSPA2 PPP2R5E LRP6 SLC22A5 AFF3 CELF5 FOXB1 FUBP3 DGKD SNAI1 PGM3 CTH ROCK2 PIEZO2 SIRT1 HNRNPA1 RUNDC3B HLX SETD1B RALGPS2 USP14 STIM2 MAU2 SKP2 KLF12 PAXBP1 SRI DRP2 ZSCAN29 STX6 GCLC OTULIN CACNA1D OSBPL8
Column: mmc3.xlsx-TargetScan7-Target_gene
Caption: Table S4. Potential targets of miR-30c-5p predicted by TargetScan 7.2 (n = 1,576)

Paper: PMC8517094
